Paper: PMC12859822
Source: Rummagene, which extracts columns of genes from supplementary tables. Genes are given as human symbols even where the study used another organism, and not in the table's order.

Column: v1.xml-Table_1-Gene
Genes (10): COL4A2, CTDSPL, IL10, LAMA4, MMP3, MMP9, MRC1, SLC20A2, SPP1, TCEAL1
